Gene lists read by software from the paper's tables and supplementary files (Rummagene). Names were converted to human gene symbols, whatever the organism studied; row order is not kept.

Genes (8): CXCL8 IL10 IL1A IL4 IL6 NFAT5 NFKB1 STAT6
Column: pone.0071691.s009.xlsx-differential_regions_chronic_mi-locus
Caption: cell type along with the gene nearest to the region can be found in **Spreadsheet S1**  List of differentially methylated probes predicted from the cytokine and TF microarrays in T cells and monocytes. (XLSX)  Click here for additional data file

Genes (17): CKAP2L CXCL8 IL10 IL13 IL19 IL1A IL1B IL4 IL6 KIF3A LRP1 MYO1A NAB2 NFAT5 NFKB1 NT5DC4 STAT6
Column: pone.0071691.s009.xlsx-differential_regions_chronic_mi-nearest_gene_name

Paper: PMC3747262
